Source: Rummagene, which extracts columns of genes from supplementary tables. Genes are given as human symbols even where the study used another organism, and not in the table's order.

Genes (569): ACTR3, ADAM19, ADGRE5, ADK, ADNP, AFF1, AGFG1, AKAP13, AKAP9, AKT3, ALOX5AP, ANAPC11, ANK3, ANKIB1, ANKRD11, ANKRD28, ANKRD44, ANTXR2, ANXA11, AOAH, AP3B1, APOO, ARAP2, ARFGEF1, ARGLU1, ARHGAP15, ARHGAP9, ARID1B, ARID2, ARID5B, ARIH1, ARL15, ARL4C, ASCC3, ASH1L, ATF7IP, ATG5, ATP11B, ATP2B1, ATP8A1, ATXN1, BCL11B, BEX3, BIRC6, BLTP1, BRIP1, BTG2, C12orf57, C1GALT1, CAB39, CAMK4, CAND1, CANX, CAPG, CAPN2, CARD11, CASK, CASP3, CASP8, CBLB, CCL1, CCL3, CCL4, CCL5, CCNL1, CCR2, CCSER2, CCT3, CD151, CD164, CD69, CD9, CD96, CDC42, CDC42SE2, CDK13, CDKN1B, CDV3, CEBPD, CELF2, CENPP, CEP350, CHD1, CHST11, CISH, CLEC2D, CLIC3, CNOT6L, CNTRL, COCH, COL6A2, COMMD6, COP1, COX7C, CPT1A, CRIP1, CSF2, CSGALNACT2, CSNK1A1, CTHRC1, CTSW, CXCR6, CYLD, CYRIB, DAPK2, DBI, DDX17, DDX3X, DENND1B, DESI1, DHX9, DLG1, DNAJA1, DOCK10, DOCK5, DOCK8, DPP4, DUSP1, DUSP16, DYM, DYRK1A, EEF1A1, EFHD2, EIF3A, EIF3L, EIF4G2, EIF4G3, ELAPOR1, ELF1, ELMO1, EMB, EML4, EPB41, EPC1, ERI1, ERRFI1, ETF1, ETS1, FADS1, FADS2, FAM3C, FASLG, FBXO11, FBXW7, FDFT1, FDPS, FKBP11, FKBP2, FNBP1, FNBP4, FOS, FOXN3, FRYL, FUT8, FYN, GAPDH, GBP2, GCC2, GIMAP7, GLCCI1, GLIPR1, GLS, GNG2, GNLY, GPBP1, GPRIN3, GRAMD1B, GRB2, GSTP1, GTF2I, H1-0, H1-2, H1-3, H1-4, H1-5, H2AC12, H2AC14, H2AC17, H2AC20, H2AZ1, H3C8, HECA, HELZ, HERC1, HIF1A, HIVEP2, HIVEP3, HMGN3, HNRNPA3, HNRNPC, HNRNPD, HNRNPDL, HOPX, HPGD, HSP90AB1, HSP90B1, HSPA5, HSPD1, HSPH1, HUWE1, IBTK, ID3, IDS, IER2, IFNG, IKZF1, IL7R, INPP5D, IQGAP2, IRF4, ITGA1, ITGA4, ITGB1, ITK, ITM2A, JAK1, JAML, JARID2, JMJD1C, JUN, JUNB, KAT6A, KIAA0825, KIF3A, KIR2DL1, KIR2DL3, KIR2DL4, KLF13, KLF2, KLF6, KLRC1, KLRD1, KMT2A, KMT2E, LBH, LBR, LCP1, LDHA, LDLRAD4, LGALS1, LGALS3, LIMD2, LIME1, LRBA, LRRC8C, LTB, LUC7L2, LYAR, LYST, MACF1, MAML2, MAML3, MAN1A1, MAP3K2, MAP3K5, MAPK8, MARK3, MBNL1, MCAT, MDM2, MICAL2, MIF, MLEC, MON2, MSI2, MT1E, MYCBP2, MYO1F, N4BP1, NAA15, NAA50, NACA, NAMPT, NCALD, NCOA3, NCR3, NDFIP2, NELL2, NFAT5, NFATC3, NFKB1, NFKBIA, NIBAN1, NIN, NIPBL, NME1, NPM1, NR4A1, NRDC, NSD1, NSD3, NSF, NUCB2, NUCLEOLIN, NUFIP2, NUS1, OAS2, ODC1, OPA1, OSBPL3, OSBPL8, P2RY8, PACS1, PAFAH1B1, PAG1, PAK2, PAPOLA, PARP14, PARP8, PCGF5, PCNX2, PDCD6IP, PDE3B, PDE4B, PDE4D, PDE7A, PDIA3, PDLIM4, PDS5A, PFDN5, PGK1, PHF20L1, PHLDA1, PICALM, PIK3R1, PIP4K2A, PKN2, PLAAT4, PLP2, PNRC1, PON2, PPFIA1, PPIB, PPP1R16B, PPP3CA, PPP3R1, PPP4R3B, PRKCH, PRKCQ, PRP4K, PSME4, PTBP3, PTMS, PTPN11, PTPN22, PTPRC, PTPRJ, PUM2, PYHIN1, RAB10, RAB8B, RABGAP1L, RAD23B, RAD50, RANBP2, RAP1A, RAPGEF1, RAPGEF6, RASA1, RASA2, RASGRP2, RB1, RBBP8, RBFOX2, RBIS, RBM39, RBMS1, RBPJ, REV3L, RFX7, RGCC, RHOA, RHOC, RICTOR, RIPOR2, RNF125, RNF19A, ROCK1, RORA, RPL10A, RPL11, RPL13A, RPL14, RPL15, RPL17, RPL18, RPL21, RPL22, RPL23, RPL23A, RPL24, RPL26, RPL27, RPL27A, RPL28, RPL29, RPL30, RPL31, RPL32, RPL34, RPL35, RPL35A, RPL36, RPL36A, RPL37, RPL37A, RPL38, RPL39, RPL4, RPL5, RPLP0, RPLP1, RPLP2, RPS12, RPS13, RPS14, RPS15A, RPS18, RPS19, RPS20, RPS21, RPS23, RPS24, RPS25, RPS27, RPS27A, RPS29, RPS4X, RPS4Y1, RPS6KA3, RPS7, RPS8, RSRP1, RUNX1, S100A11, S100A16, S100A4, SAMD3, SAMD9, SCAF11, SCFD2, SCML4, SDF2L1, SEC61B, SEL1L3, SELL, SENP6, SEPTIN11, SEPTIN7, SERINC5, SERPINB1, SET, SETD2, SETX, SF3B1, SFPQ, SGMS1, SIK3, SIPA1L1, SKIL, SLC12A8, SLC27A2, SLC38A1, SLC4A7, SLC7A5, SLCO3A1, SLF1, SLFN12L, SLFN5, SLMAP, SMAD3, SMARCA5, SMCHD1, SNX9, SOCS1, SORL1, SOS1, SP100, SPCS3, SPIDR, SPPL2A, SQLE, SRGN, SRPK2, ST6GAL1, STAG1, STAG2, STAT1, STAT4, STK17A, STK17B, STK38, STK39, STMN1, STT3B, SUZ12, SYNCRIP, SYNE2, SYTL2, TAB2, TAF7, TAGLN2, TANK, TASOR2, TAX1BP1, TBC1D1, TBL1X, TBL1XR1, TC2N, TCEA1, TENT5C, TGFBR3, THEMIS, TIE1, TLE5, TLK1, TM4SF1, TM9SF3, TMSB4X, TNFAIP3, TNFAIP8, TNFRSF18, TNIK, TOP2B, TPI1, TPM4, TPP2, TRA2B, TRPM7, TSPO, TSTD1, TTC39C, TUBB, TUT4, UBE2F, UBR5, UBXN4, UCP2, URI1, USO1, USP15, USP25, USP3, USP34, UTRN, VIM, VPS13C, VTI1A, WAC, WAPL, WIPF1, XAF1, XCL1, XCL2, XPO1, XRCC5, XRN1, YME1L1, ZBTB1, ZC3H15, ZCCHC7, ZEB1, ZFAND3, ZFC3H1, ZFP36, ZFP36L1, ZFP36L2, ZNF644, ZYX
Column: 41586_2024_7443_MOESM3_ESM.xlsx-Supplementary_Table_1-Unnamed_1

Paper: PMC11168929
